Paper: PMC5370020
Gene lists read by software from the paper's tables and supplementary files (Rummagene). Names were converted to human gene symbols, whatever the organism studied; row order is not kept.

Column: oncotarget-08-17038-s002.docx-4-Gene
Caption: ocular MZL, we performed WGS on 10 matched pairs of tumor and normal samples (**Supplementary Table 1**)
Genes (24): ANKRD11, APC, BAP1, BCL10, BRD4, CARD11, CD79B, CREBBP, CUX1, CXCR4, IGF1R, KMT2D, LRP1B, MET, MRE11, MYD88, NF1, NOTCH1, POU2F2, PTPRO, TBL1XR1, TNFAIP3, TSC2, WDR90
